Gene lists read by software from the paper's tables and supplementary files (Rummagene). Names were converted to human gene symbols, whatever the organism studied; row order is not kept.

Genes (6): CHEK2, ATM, BRCA2, MUTYH, MLH1, APC
Column: 11060_2025_Article_5140.nxml-Table_2-Gene

Genes (22): CHEK2, PTEN, BARD1, NF1, APC, PALB2, MSH6, MUTYH, MLH1, MSH2, EPCAM, ATM, STK11, RAD51C, CDH1, GREM1, BRCA1, TP53, BMPR1A, PMS2, BRCA2, RAD51D
Column: 11060_2025_Article_5140.nxml-Table_5-Gene

Genes (10): BRCA2, RAD51C, MSH6, MLH1, APC, ATM, NF1, MSH2, MUTYH, BMPR1A
Column: 11060_2025_5140_MOESM1_ESM.docx-0-Gene

Genes (8): F5, F3, F9, ATP5PF, F8, F2, F7, F10
Column: 11060_2025_5140_MOESM1_ESM.docx-0-Patient; 11060_2025_5140_MOESM1_ESM.docx-2-Patient

Paper: PMC12367850
